Paper: PMC3990692
Gene lists read by software from the paper's tables and supplementary files (Rummagene). Names were converted to human gene symbols, whatever the organism studied; row order is not kept.

Column: pone.0095522.s001.doc-1-Gene
Caption: for multiple testing. The list of removed SNPs is provided in Table S1 in **File S1**  Table S1. SNPs removed in the discovery Phase I of the genotyping study. Table S2. List of 314 successfully genotyped SNPs, HapMap_CEU MAF, Spanish MAF, and HWE p-value. Table S3. Minor allele frequency in different populations for the 8 SNPs appearing as outliers in Figure 1 (Data from 1000 Genomes Phase I May 2011).(DOC)  Click here for additional data file
Genes (87): ANXA5, APC, AR, ARID5A, AURKB, AXL, BAG2, BAX, BCL2L11, CALM3, CASP14, CCT7, CDK2, CDK4, CDKN1A, CLIC1, CREBBP, CSNK1G2, CTBP1, CTNNB1, CTSD, DUSP1, EEF1D, ENO1, FASTK, FOS, FSCN1, GAS6, GDI2, GPX1, GRB2, GSTP1, HDAC5, HDGF, IGFBP5, ILKAP, IMPDH2, ITGA5, ITGAM, JUN, KAT5, MAGED1, MAPKAPK3, MAPRE1, MCL1, MYD88, NDN, NME2, NPM1, NRAS, PARK7, PDPK1, PEA15, PEBP1, PIM1, PIR, PKM, PRDX1, PRDX3, PSMB3, PSMD11, RAC1, RAD50, RAP1B, RBL2, RCC2, RCN1, RELA, RPSA, RUVBL1, RUVBL2, SIAH2, SNAI1, SOD2, SP1, SPRR2G, TFDP1, TGFB1, THBS1, TPM2, TTC1, TXNL1, UBE2L6, WARS1, WEE1, WNT5A, YWHAZ

Column: pone.0095522.s001.doc-2-Unnamed_1
Genes (8): CDK4, CDKN1A, FASTK, GDI2, PEBP1, PSMB3, RBL2, RCC2
